Paper: PMC7307599
Source: Rummagene, which extracts columns of genes from supplementary tables. Genes are given as human symbols even where the study used another organism, and not in the table's order.

Column: ijo-57-02-0409.nxml--Code
Caption: Fig. 1; and ii the screening of literature for each individual protein listed in **Table I**  List of biomarkers of invasiveness identified from quantitative proteomic studies1433E1433ZACLYACTN4AL1A1ANXA1ANXA2ANXA6APMAPATPAATPDBGH3BIPCADH1CALRCALXCATDCD166CLUSCO1A2COF1COIA1COX5ADPYL3ECM1EZRIFASFETUAFIBGFINCFLNAFSCN1GELSGRP75GSTP1H4HS90AHSPB1ITGB1K1C10K1C18K2C8KPYMLEG1LEG3LMNALUMMMP2MMP9MYH9NID1NPMPAI1PCNAPDIA4PDIA6PHBPHB2POSTNPRDX1PRDX2PROF1RANS10A4S10A6SERPHSSBPSTMN1TAGLTENATGM2TPISTPM2TSP1VIMEVINC
Genes (44): ANXA2, NID1, FN1, ALCAM, SPAG1, ECM1, PCNA, PDIA4, MMP2, NPM1, ITGB1, SSBP1, SERPINE1, TPM2, C6orf58, LUM, PHB1, PHB2, GSTP1, MYH9, PDIA6, TGM2, ANXA1, MMP9, AHSG, FAS, RAN, CALR, S100A6, APMAP, LMNA, ACTN4, FLNA, PRDX1, KRT8, STMN1, ANXA6, ACLY, PRDX2, HSPB1, HSPA9, COX5A, POSTN, FSCN1
